Paper: PMC4939337
Gene lists read by software from the paper's tables and supplementary files (Rummagene). Names were converted to human gene symbols, whatever the organism studied; row order is not kept.

Column: JOPH2016-9856736.nxml--Symbol
Caption: **Table 1**  Circadian Rhythm Signaling genes from Ingenuity Pathway Analysis (IPA)ARNTLBHLHE40CLOCKCRY2CSNK1DGRIN2CGRINANR1D1PER1PER2PER3
Genes (11): BHLHE40, BMAL1, CLOCK, CRY2, CSNK1D, GRIN2C, GRINA, NR1D1, PER1, PER2, PER3
